Paper: PMC11090790
Gene lists read by software from the paper's tables and supplementary files (Rummagene). Names were converted to human gene symbols, whatever the organism studied; row order is not kept.

Column: 41388_2024_3010_MOESM1_ESM.pdf-2-Unnamed_0
Genes (7): ZEB2, AXL, NGFR, MITF, SOX9, ZEB1, SOX10

Column: 41388_2024_3010_MOESM2_ESM.docx-1-Gene
Genes (14): KRT7, SOX10, ZEB1, BIRC3, ITGA2, EGFR, ZEB2, NGFR, AXL, SOX9, SECTM1, TNFAIP2, GAPDH, AQP1

Column: 41388_2024_3010_MOESM2_ESM.docx-2-Gene
Genes (5): MITF, ZEB2, NGFR, AXL, SOX10

Column: 41388_2024_3010_MOESM2_ESM.docx-3-Antibody; 41388_2024_3010_MOESM2_ESM.docx-4-Marker
Genes (6): SOX9, ZEB2, ZEB1, SOX10, NGFR, MITF

Column: 41388_2024_3010_MOESM3_ESM.xlsx-Feuil1-Unnamed_1
Genes (42): PAK6, ZP4, CCBE1, COL1A1, BIRC3, C3, BMAL2, SOD2, ITGA1, SP6, GPR39, EFNB2, HECW2, FAM167A, ISLR2, OSCAR, PTGER4, EGFR, AMZ1, MYO1F, STRA6, RGS16, NRG1, KRT15, SACK1B, ABCC3, TPBG, COXFA4L3, FTCDNL1, DSP, IL15RA, IRF1, MAST4, UNC5B, AREG, KRT7, PTGS2, SH3RF3, SECTM1, PODXL, SLC22A4, SQOR
